Paper: PMC9132874
Gene lists read by software from the paper's tables and supplementary files (Rummagene). Names were converted to human gene symbols, whatever the organism studied; row order is not kept.

Column: jmedgenet-2020-107595supp001.xlsx-Table-S1-Id_Gene
Genes (51): TOR1AIP1, MYH3, CNTNAP1, ADGRG6, BICD2, BRAT1, COG6, ASXL3, CHRNG, SMN1, GBE1, GLE1, RAPSN, SCN1A, ADCY6, TOR1A, ZC4H2, RYR1, LGI4, CHRNA1, SYNE1, ACTA1, CHAT, MTM1, ERCC5, SCN4A, TRPV4, ECEL1, UNC50, ERBB3, DOK7, TNNT3, USP9X, LMOD3, NIPBL, MAGEL2, CHRND, GLDN, SLC6A9, NEB, MUSK, STAC3, TNNI2, CFL2, PIEZO2, TTN, AGRN, TPM2, DYNC1H1, NALCN, ALDH18A1
